Paper: PMC12326230
Gene lists read by software from the paper's tables and supplementary files (Rummagene). Names were converted to human gene symbols, whatever the organism studied; row order is not kept.

Column: CEO-53-660.nxml-TABLE_4-Gene; CEO-53-660.nxml-TABLE_5-Gene; CEO-53-660.nxml-TABLE_6-Gene
Genes (14): ABCA1 ABCC5 ATOH7 CALCRL CHAT COL11A1 FBN1 HGF IL6 LOXL1 MMP19 PLEKHA7 VAV3 ZNRF3
